Source: Rummagene, which extracts columns of genes from supplementary tables. Genes are given as human symbols even where the study used another organism, and not in the table's order.

Genes (17): IRF7 IFITM10 TAP1 NLRC5 IFITM5 MYD88 TRIM25 RSAD2 SAT1 OAS1 TLR3 IFI35 MX1 TAPBP IRF1 TAPBPL STAT1
Column: ppat.1012763.s012.xlsx-Fig_1D-Heatmap_of_RNAseq_data

Paper: PMC11801718
